Paper: PMC2978733
Gene lists read by software from the paper's tables and supplementary files (Rummagene). Names were converted to human gene symbols, whatever the organism studied; row order is not kept.

Column: pcbi.1000988.s032.xls-Sheet1-OR_Symbol
Caption: SNPs resulting in altered OR gene start and stop codons (Materials and Methods and **Table S12**)  Identified SNPs that lead to OR gene inactivation and pseudogenization. The table lists 73 SNPs that were identified in the 1000GP data, which were predicted to be deleterious to the respective OR gene (i.e., they either result in a premature stop codon or mutate the first methionine).(0.03 MB XLS)  Click here for additional data file
Genes (63): OR8K3, OR5D14, OR1B1, OR7G3, OR6C6, OR11H6, OR10X1, OR4M2, OR6C3, OR2L8, OR4C16, OR2M5, OR11H4, OR4N5, OR51B4, OR52N4, OR11G2, OR51I1, OR13C8, OR5M11, OR4C3, OR5D13, OR5AR1, OR13C4, OR13C3, OR4D10, OR8I2, OR9A4, OR10C1, OR5K2, OR52A1, OR6V1, OR6N2, OR10J1, OR4X1, OR7A5, OR10R2, OR2D2, OR5B17, OR10AG1, OR5W2, OR10H4, OR10V1, OR52J3, OR4P4, OR2S2, OR5AP2, OR4X2, OR9A2, OR8G1, OR8B12, OR8K1, OR56A5, OR1J1, OR2A5, OR2T1, OR1A1, OR10G6, OR51Q1, OR5B12, OR6C74, OR4C5, OR4C11
